Paper: PMC3944790
Source: Rummagene, which extracts columns of genes from supplementary tables. Genes are given as human symbols even where the study used another organism, and not in the table's order.

Column: fphar-05-00033.nxml--Gene_Protein
Genes (7): ATOX1, ATP6V0D1, ATP7A, ATP7B, CCS, COX17, SLC31A1
